Paper: PMC9701233 (part 4 of 4)
Gene lists read by software from the paper's tables and supplementary files (Rummagene). Names were converted to human gene symbols, whatever the organism studied; row order is not kept.

Column: 42003_2022_4264_MOESM3_ESM.xlsx-Neural_Progenitor_3-Unnamed_0
Caption: renal disease. To generate kidney organoids to model TGFβ responses, we adapted the protocol of**1**  Supplementary Data 1
Genes (832): PSMD1, RGS16, COTL1, APLP1, RUNX1T1, CLIP3, MYL6, PRELID1, PNPLA4, SSTR2, ARL4C, PTN, MAP1LC3B, ENC1, MRPL51, DYNLT1, AHCY, RPS28, CELF3, APOE, RPL27A, SERINC1, RPL8, DTD1, ST18, OLIG3, JUND, SRRM3, NCKAP5, DPYSL2, VCP, MRPL14, SRRM1, PIR, NHERF1, SSR3, RPL7, SUPT16H, ANXA2, MSMO1, SQLE, NDUFB8, MSX1, ROMO1, SNU13, EML4, SV2A, ACAP2, TOP2A, YWHAH, FBN2, TMEM97, ATAD5, GOLIM4, DPYSL3, NASP, MEX3A, SMC5, LY6H, CELSR2, AEBP1, SLC38A1, PCOLCE, LAPTM4A, SH3BGRL3, JPT1, SMARCA1, FKBP10, PMEL, NEUROD4, RPS7, CCDC167, EBPL, NDUFA11, KMT2A, MCM3, LSM3, NEFL, CCDC112, ANP32B, TACC2, KLHL13, TOMM7, MZT2B, CASP3, POLE4, MYO1B, ECI1, COL6A2, PCBP4, SMC2, SAMD1, CBX5, ABRACL, DDX5, SEC61B, PAK2, FERMT2, IDH1, TRMT112, NAV1, WDR43, ETFB, RPS2, PBX3, ISYNA1, RTL8C, FEZ1, PPP1R1A, ODC1, RHBDL3, RERE, ASAP1, EIF1, RPL3, NHLH1, HSP90B1, VCL, STARD3NL, CNTNAP2, HPF1, PDIA3, CDKN1C, CDKN2D, GGH, RIF1, KTN1, COL1A2, CZIB, NLRP1, ATP5ME, ENO1, STX12, MIER1, PLS3, CCDC34, NKD1, LRPAP1, BEX3, QKI, DTYMK, KIF1A, GOLM1, CENPF, NSD3, ATP5MC3, SCAF11, TUBB2B, TIMP1, HEBP1, SCG5, ANK2, CD99, DYNC1I2, SINHCAF, ARPC5L, TTYH1, TPI1, GNG5, NRN1, DDOST, VCAN, CBX1, FAT1, H1-2, DYNC1H1, HINT1, SSRP1, LDHA, GADD45G, CNN2, APC2, CRMP1, LAMP5, CALM1, CEP170, SEM1, FSD1, INA, SYT11, MAGED2, TRAM1, PHPT1, ATP6V0B, FDFT1, UCHL1, RBP1, TAGLN3, ARF1, AP3B1, ANAPC16, HSPA5, ZFP36L1, VGLL4, SPAG9, HMGXB4, PEG10, FZD2, PFDN5, HELLS, LOXL1, PARK7, DSP, CPXM1, ZC2HC1A, PEX2, ZBTB20, SPATS2L, CRABP2, PAICS, ST13, MEIS3, JUN, HNRNPC, PPIG, XPC, DYNLL1, SNX3, SCD, CDK6, FGF13, AKR1B1, CKAP2, FBL, ELAVL4, RCN2, TBCB, BRSK2, RPL14, SPART, TPT1, ZNRF3, ROBO3, STMN3, EIF4G2, BTG2, HSPB1, NOTCH3, EFHD1, UBE2L6, IGFBP2, RRBP1, IRX3, MID1, NHLH2, TSPAN5, NDRG4, SCG3, PCNA, NOVA1, CD24, ARL4D, RPL29, POU2F2, SOX11, RTN3, UBA52, HADHB, GJA1, HOXB9, IMPDH2, FGFBP3, RPS12, CHGB, FADS1, MYH9, NDUFA1, HSP90AA1, GADD45A, AMD1, PDLIM7, CENPH, CCDC8, ACVR2B, SNRPD1, YWHAZ, MAPKAPK2, YBX1, APLP2, COL4A5, TPM2, RPLP0, DCTN2, HNRNPA3, XPO1, LSM4, KIDINS220, PRCP, RNF7, EIF2S2, SYNE2, PHGDH, RPL22L1, FAIM2, ACTG1, CRTAP, UFC1, ITM2C, LGALS1, NDN, HMGCS1, MAP1A, DEK, EFNB2, MAP1B, RPL18A, LMAN1, CKS2, PTBP1, ZIC2, HSPD1, PTMS, GLI3, CYBA, G3BP1, RPL35, RPS16, EIF4A2, PTTG1, PGM2L1, CPE, COL2A1, IGFBPL1, NELFE, LTBP4, LPIN2, FARP1, CNST, BTF3, PTPRG, IGLON5, RND3, PGRMC2, UQCC2, HNRNPM, COL6A3, CDK4, TMEM176B, RPL12, ERH, PDGFC, SDF4, MSX2, RFC1, TCF7L1, CSNK1E, NRXN3, RPL19, BTG1, FABP3, TMSB15A, ZFHX3, ID1, SYT1, SPRY2, CALD1, TUBB2A, INAFM1, MYO10, IFITM3, HMGCR, EIF4G1, EIF3M, PDIA6, CAST, HES6, KDELR1, LRCH2, DPYSL4, MEST, RPS3, COPRS, RPS15, NUCLEOLIN, IDI1, CPEB4, KRT10, LZTS1, RPS3A, CXXC4, GPC2, APCDD1, NENF, TLCD3B, RPL11, SNX5, DAAM1, TRIL, ZBTB16, RPS8, QPRT, CEP290, TXNIP, SFRP2, ACAT2, PKM, ZEB1, SNRPF, FRZB, RSL1D1, ARHGAP21, EMP3, RPS20, KIF1B, RPS23, CCDC50, ATRAID, CKB, WASF2, ANP32E, EIF5A, CCDC80, HTRA1, NES, TMSB10, RBMS1, RPL36, LYPD1, RPS19, NUAK1, KIF20B, GMNN, CTNNAL1, CNTN2, CARHSP1, VIM, SARAF, RCN1, NOP58, STOML2, FAT3, VAT1, TRIM36, NUDC, NUDT1, TMA7, ADGRG1, HOXA9, FNBP1L, HSPE1, CTSL, DPYSL5, PKIA, EVA1B, KNOP1, CCNI, TUBB4B, GNG4, ID2, TSPAN6, IPO5, CHD7, HERC1, SNRPB, CKAP4, HCFC1R1, STMN2, ENO2, DCLK1, DNPH1, DCX, MYEF2, XRCC6, NCAM1, RPS24, TSPAN3, PARD3, NEUROG1, ARK2C, COL18A1, H2AX, RPS4X, RPS18, ONECUT2, MRPS26, MRPL11, FAM162A, GSTO1, TMEM65, SVIL, SNRNP25, COL1A1, RALGPS2, EPS8L1, NRXN1, RSPO3, SLC2A4RG, RTN1, TRIM28, TLE1, CHID1, TMEM176A, BANF1, FIGNL2, NSG1, SPARC, DLL3, ZNF106, H4C3, PRDX6, EFNB1, ATOX1, TOX3, SIX1, NKAIN1, PRDX4, RPL27, TMED10, RPL35A, STMN1, LDHB, RPAIN, P4HB, HMGB2, STK26, RAB33A, EBF1, ZDHHC9, SLC25A39, DRAXIN, RFX4, GRN, SMC4, RTN4RL2, TERF2IP, PRKDC, DNMT1, SNAP25, CENPU, CALR, FJX1, DUT, UQCRH, FOXP1, GREM2, RAB32, GSK3B, AP2S1, AP1S2, KIF3A, HADH, ELAPOR2, LIMS1, POLR2I, EIF1B, TCEAL5, MDK, TMEM106C, TUBA1A, ATP5MC2, GMPS, NUCB2, EBF2, TUBB4A, SEC31A, C14orf132, FSIP2, SNRPA, NAP1L1, MT-ND1, MEIS2, PNN, CALM2, FDPS, MSI2, CELF4, LRIG3, RPS29, UNCX, BST2, EPB41, CAMK2N1, PFN1, RBM17, UQCC3, EBF3, LSAMP, HMGA2, CNBP, HMGB1, TUBA1B, EEF1B2, RANBP1, SMC6, MARCKSL1, ARMCX3, MTURN, ANXA5, KLHL35, NDUFC1, SELENOM, KLHDC8A, TMED9, PABPN1, SH3BGRL, BCL7A, USP1, HNRNPF, FTH1, PSMB3, SEC11A, RPL10A, PANK3, TJP1, TPBG, TYMS, BASP1, ACSL4, TPM4, OST4, DNAJC1, BTBD17, OLFM1, PLTP, THSD7A, CD81, DCC, POU3F2, RPL22, ACTB, RPL7A, TLN1, MAP6, VEGFB, HES1, ELAVL2, ATP1B1, RPS27A, KDM1A, PSIP1, DDX46, PPIB, BCL7C, MAGOH, TUBB, SERPINH1, HDLBP, HDAC2, HRC, EEF1A1, SLK, GNG11, RHOU, GAS1, RAB13, DYNC1LI1, ATP5MG, SNRPD2, TBCA, SPCS1, YAP1, NUTF2, YBX3, PTPN13, PPP1R15A, PMEPA1, H3-3B, TMEM163, IFT57, NFIA, SNRNP200, JPH4, NEFM, SDK2, PXDN, OSTC, LTAP1, FYN, TSPAN13, C1orf54, BEX2, SNX2, GPC3, ID3, RPS14, RALGDS, HSD17B10, TALDO1, GNG3, POLR2L, SERP1, YWHAG, RPL6, CNTN1, CSRP2, AMER2, SOD1, RPL32, RPL4, PDPN, GDI1, HNRNPD, RPLP1, COL4A2, DYNLL2, AKR7A2, CRABP1, MYCBP2, FUS, CNTFR, RTN4, FSTL1, TMPO, RPA3, KIF21A, MIB1, LINGO1, ADD3, AMOT, MAP2, EEF1D, UACA, HMGN1, HSP90AB1, NEUROG2, RAB34, RPSA, SRRM4, CETN2, IRX5, MRC2, NPM1, RPS15A, RPL13, MSH6, S100A11, MAP4K4, IGDCC3, ANP32A, TSPAN7, INSM1, SAT1, ATCAY, NICOL1, JAKMIP2, PDIA4, HMGN3, VAMP5, DAP, RAD21, MANF, DAD1, ZFP36L2, DDIT4, PODXL2, RND2, AFAP1, KLHL24, MYL9, MLLT11, TSPYL4, ARMCX2, ONECUT1, BLVRB, GINS2, LAGE3, CD200, CLASP2, PARP1, TSC22D1, LMAN2, DST, MAPK8, C1orf21, SIVA1, COL3A1, DYNC2I2, ECI2, RHOA, PHF21B, ENOX2, RPS9, SEC61G, RPL23A, CHLSN, ELAVL3, NDUFS3, MARCKS, RPS6, GAP43, TCEAL7, KIF3C, MDFI, AFDN, TGIF1, SFRP1, GABARAPL2, SEZ6L2, MRPL57, BEX1, CASK, IGFBP7, SERBP1, MYH10, PAK3, EPHA7, RHOC, TIMM13, SSBP4, COL5A2, BAZ2B, FADS2, ID4, PPA1, KIF5A, LMO4, H2AC25, SOX4, LSM5, TPM1, TMSB4X, HMGA1, TCEAL9, TFAP2B, SNCG, SYT2, NR2F1, STMN4, KLF7, POU4F1, KIF5C, PHC2, GSTP1, TAGLN2, NGFR, TSPAN18, NUCKS1, FLNA, STARD4, EIF3A, PPP1R14B, MCFD2

Column: 42003_2022_4264_MOESM3_ESM.xlsx-Podocyte-Unnamed_0
Caption: renal disease. To generate kidney organoids to model TGFβ responses, we adapted the protocol of**1**  Supplementary Data 1
Genes (494): MYL9, SPINT1, CYBA, LARP1, TUBA1A, PLEKHA5, FGFBP3, PAICS, BASP1, OCIAD2, MYL12A, S100A16, DPPA4, NENF, RPL19, SRP14, TRIM37, COL4A2, BCAM, DST, NR2F1, RPL18A, SPATC1L, ZNF593, PDZRN4, CLIC1, GSTO1, MAP1B, EFNB2, DUSP23, LGALS1, TRABD2B, DCXR, MAD2L1, TNPO1, BMP7, JPH4, KRT18, SLC29A2, TSC22D1, RABL6, HDAC1, HSPD1, APEX1, PLS3, SH3BGRL3, THBS4, ID2, RPS2, FTH1, TIMCC, SLC38A1, MGMT, FDPS, MRPS26, EIF5A, EEF1B2, ZEB1, ASAH1, S100A4, CCNB1IP1, NOTUM, DAAM1, CPNE1, JAG1, IRF2BP2, PCSK5, ARL3, DSP, APOC1, CSRP2, MAP1A, LHX1, COX5A, H1-3, SAT1, SLC16A1, ABCC4, FGF8, LSAMP, CLTA, HMGA2, DDX5, IGFBP4, TPBG, ERP29, BEX1, ZFHX3, TKT, APOE, CKB, TUBB2B, CYB5A, MT-CO2, IARS1, EMX2, RPL12, SINHCAF, NEFL, TSC22D3, CNTNAP2, CAST, FDFT1, MYH9, TXN, MFGE8, TPM2, TCEAL7, ITM2B, XBP1, MT-CO1, CA12, CCDC80, TTC3, HNRNPC, BMP4, BTG3, RASL12, PAX8, FRZB, TMEM47, CCDC160, CRABP2, TRIL, GSTP1, BAIAP2L1, DCC, FSTL1, CD74, EIF3M, MID1, PMEPA1, C1orf122, GAP43, PALLD, MDK, TNNI1, EGFL7, SLC25A5, NCAM1, SLC4A7, RBM38, ATIC, ACSL4, RAB11FIP1, HSPA5, RPL22L1, CRIM1, NPM1, RAC3, ARL4C, NELL2, EFNB3, TMSB4X, IFI27L2, PAM, LAMA4, SESN3, CNMD, POLD2, ETV4, APLP2, TLE4, TANC1, AKAP12, EYA1, CDH2, BSG, TYMS, ID4, FOXC2, FZD7, VDAC2, TCF12, CXXC5, HAS2, GCHFR, EIF3D, WT1, EMP3, MSX2, ZIC2, HOOK1, FASN, SH3KBP1, CD320, LDHB, MSRB1, YARS1, RBPMS2, NEFM, SIGIRR, CCT5, NLRP1, ANP32B, HES4, UBE2I, FAM43A, SLBP, MT-ND4, RTN4, KRT10, UQCRH, GOLGA4, MPST, FABP7, RALGPS2, RPS9, ANXA4, TXNIP, OGFRL1, NPW, PAX2, DCX, TRH, FGFRL1, LEF1, BTF3, TCF4, MT-ATP6, PODXL2, POU3F2, GAPDH, ZNF770, ITGA6, CKS2, AFF3, FADS1, ITPR1, TOP2B, COL6A2, TOMM20, FAH, YBX3, MAGED1, SDCBP, CMTM8, PKP4, CPE, IL1R1, ATP5PF, CRABP1, ID3, SFXN2, ZFHX4, LTBP1, CHD3, UCP2, SOX11, EIF4EBP1, KMT2E, SMS, MAGED2, AIFM1, ATP5F1D, EPB41L5, IGFBP5, APCDD1, ISYNA1, MCRIP2, LAMC1, OSBPL1A, HIPK2, ZBTB20, ZNF467, CRB2, GNAI2, RFX4, GAS1, MFHAS1, METTL26, DNAJA1, CNBP, SCG5, C12orf57, LPIN2, LAMB1, PPP1R16A, MSX1, NICOL1, CPXM1, C15orf61, C1QTNF4, LRPPRC, RSPO3, GOLIM4, MYO6, LAPTM4B, SPARC, B3GAT3, ACSS2, TUBB2A, SELENOW, UBE2T, PREX1, S100A13, ACTB, DUSP9, MARCKS, LRRFIP2, LPIN1, PLOD2, ENO1, RAB11FIP2, PAX3, WFDC2, KRT19, EFNB1, NDN, AK3, MCM7, NKD1, TTYH1, SQLE, S100A6, LMO4, PRDX4, CDH6, VAMP8, CDO1, STK24, PSAT1, SHISA2, BCAT2, HES6, PTTG1, SPATS2L, PDLIM5, HTRA1, CCDC88A, MCM3, MACF1, PRMT1, TARS1, FJX1, PDE4D, SNX5, CD276, MYO10, ANXA5, AHCYL1, FST, G6PD, DERL1, PJA2, NOVA1, HEY1, SNRPB, PCYT2, DSC2, IFI16, LY6H, SMOC1, SLIT3, STOML2, SDK2, AIF1L, VIM, ATP5IF1, CSRNP3, XPOT, TMCC3, HSPB1, HOXA7, RBFOX2, SHMT2, RBM47, FRMD4B, SHISA8, PDLIM1, HMGCS1, NES, GPAM, BOC, SOX2, ARID5B, NFIA, ODC1, RAN, FBRSL1, VEGFA, SLC1A5, MAD2L2, GNG11, CCT4, SFRP2, SLC22A17, SMARCC1, LYPD1, IARS2, SLC25A39, MAP4K4, APLP1, CDKN1C, COL2A1, MT-ND1, CALD1, CCDC88C, TMSB10, CCT7, MEST, GNAS, MTHFD2, TENM4, ATP5F1E, HMGA1, BLVRA, KDELR1, SNCA, PLAGL1, MAML2, NR2F6, MYL6, COL3A1, DOC2B, EIF3A, PCSK1N, CSTB, ORAI1, IGFBP7, C1QTNF7, MPG, UQCC2, FAT3, MAPT, FXYD5, CNN3, NRP1, PPA1, TALDO1, NR2F2, ECHS1, PARP1, RGS4, QPRT, STT3B, SRPK1, PHLDA1, PNP, TPM1, ACAT2, NKAIN4, GRIN2A, CTSC, ATOX1, SYK, TUBA1B, INSIG1, KDM2B, BST2, NPM3, PHGDH, MYCN, IFITM3, S100A1, COL5A2, FBN2, TMSB15A, CLU, H3-3B, PLEKHA1, RPA3, GUCY1B1, CALM1, MLLT11, COL1A1, FBXO2, KRT8, RND2, ARMCX3, GPC3, EBP, TMEM65, SCD, ITGA8, FZD3, EMID1, UACA, CDKN1A, SWI5, BTG1, TUBB, PDXK, CCT6A, HES1, AP1S2, ECI1, MGST3, COL1A2, DDAH2, ZNF462, PTN, CRTAP, SEMA6A

Column: 42003_2022_4264_MOESM3_ESM.xlsx-Proliferating_Kidney_Progenitor-Unnamed_0
Caption: renal disease. To generate kidney organoids to model TGFβ responses, we adapted the protocol of**1**  Supplementary Data 1
Genes (657): HMGB1, CENPK, PKM, ECI1, CCND2, COL1A2, GGCT, PDGFC, RANGAP1, CDC25C, COL2A1, CENPC, H4C3, CENPU, TSC22D3, IFITM3, NUCLEOLIN, ZWINT, PPIG, HJURP, H2AC17, GPC3, DYNC2I2, SUCO, EXOSC8, LRIG3, HP1BP3, ATXN7L3B, MYBL2, BASP1, TAGLN3, RPL14, SAT1, FANCI, ACTL6A, MCUB, HNRNPH3, ORC6, DSTN, MT-ND1, PPIB, SAE1, PTPN13, GDF7, COL4A6, PEA15, GRID2, TEDC1, GAS2L3, DPYSL5, DBF4, CCDC80, PNRC1, KIF18A, GTSE1, UBE2T, LGALS1, H1-4, TCF4, ZMYM1, DCLK2, H2AZ2, HIPK2, ARL4A, TMSB15A, PGP, TIMELESS, NAE1, CALD1, KIF20B, RANBP1, TPM4, DNAJC9, CEP55, NSMCE4A, MAD2L2, ASF1B, EML4, CDKN2D, TTYH1, SESN3, HAUS1, RDH10, RPL10, TMEM60, PSMD7, ADD3, CENPF, RPL10A, ECT2, H2AC8, UACA, LRP2, CBX1, FZD10, TTK, ADCY2, HINT2, RPS12, DCP2, DLGAP5, MIS18A, HMGCS1, EDNRB, ZFHX3, EIF4EBP1, CEP70, SLC25A6, LOXL1, MYEF2, MCM4, PLS3, RAD21, COX17, TPBG, MSX2, CDK5RAP2, DEPDC1B, RNPS1, NTRK2, RPA3, BRD7, CENPN, S100A11, MYL6B, SH3BGRL3, KIFC1, ASPM, ANP32B, SQLE, DEPDC1, TOP2A, MEA1, POLR3K, MCM3, PBK, CARHSP1, ACAT2, POU3F2, ISYNA1, POLQ, VIM, PRPSAP1, GMNN, NUCKS1, PREX1, CENPW, MASTL, IPO7, IMPA2, C1orf35, SSR2, PPP1R14B, PDLIM4, COL1A1, RFC1, PTTG1, ADISSP, UBE2S, CCDC18, DCX, ADGRV1, CKS2, SMC3, LBR, TYMS, KIF15, TBCD, CCNB2, ARL4C, RPL35A, DPF1, SLC2A4RG, DUT, ID3, APLP1, ITGB3BP, BRCA2, FDFT1, COL3A1, SSRP1, LITAF, SNRPD1, CKAP2, PRTG, CEP128, STIL, CRB2, PIMREG, CCDC167, HSP90AA1, PLEKHA5, COMMD6, CALM2, ZIC5, DCC, ACTG1, TCEAL8, TACC3, NOTCH1, CCDC34, WDR54, UBE2I, APOLD1, SELENOW, C21orf58, TSPAN18, SPATS2L, RAD51AP1, IGFBP5, SUZ12, BUB3, GNAI2, OPRK1, USP1, PTN, H2BC9, PEG10, TUBB2B, PSIP1, RPS28, RPS18, CEP135, PLK1, TMSB4X, RPA1, NUF2, SPC25, RBFOX2, CDCA7L, EIF3E, COTL1, NCAPG, CHCHD2, CENPM, MYL12A, SHC3, LAPTM4A, FABP7, KIF14, ACYP1, MELK, CTNNAL1, BUB1B, NCAM1, ZIC2, DBI, DUSP6, RPL19, IQGAP1, FSCN1, BST2, FAM111A, PRXL2A, RACK1, TBCA, CIP2A, GGH, CEP78, ATAD5, BTBD3, EID1, NDC80, SFRP1, PAM, DTYMK, FOXM1, CBX5, COL6A3, HMGA2, CEP112, NCAPD2, MCM7, CCNB1, CENPV, RND2, FZD3, SUGP2, H1-5, GDF10, RGCC, LRRCC1, CNTRL, PCNA, SNRNP25, CDT1, MXD4, HMGA1, SOX11, FTL, PMEL, FOXP1, TUBB4B, NCAPH, CNTNAP2, MMRN1, DUSP4, RTKN2, TGFBI, SEC61B, NUSAP1, ZNRF3, HMGB2, GNG12, POLD3, TMEM47, AURKB, MLLT11, PHGDH, PAXX, SGO2, SLC25A1, GMPS, KIF21A, SMIM19, RPL18A, H1-2, PNRC2, SOX9, RPL11, SNRPB, CALM3, GAPDH, EIF4A2, CDCA2, CCND1, VRK1, SLIT1, TCEAL2, MT-ND3, ATAD2, UBALD2, CRABP2, RSPO1, CCDC160, RSPO3, CPAP, RBPMS2, CDK1, MAD2L1, BCL2L12, SKA2, MZT1, SFRP2, TPM2, BAZ1B, SIX1, MCM2, EIF4A3, H2AC20, KIF11, RARRES2, MKI67, NQO2, ROCK2, H2AC11, ASRGL1, BLM, PCNT, ARHGAP11A, HMGXB4, CMC2, EPS8, HTRA1, ETV4, NUDT21, KPNA2, RNF168, UTRN, EEF2, IDI1, SUPT16H, PHF5A, MND1, HAUS6, TCEAL9, HNRNPUL1, CHTF18, TMPO, RPL29, SMCHD1, KDM5B, IRX3, H1-10, CEP295, UBE2C, BUB1, CLU, ING2, KPNB1, SNRPF, HAT1, RFC4, PSRC1, CKS1B, PPM1G, RPL37A, SMC4, TMEM237, RNASEH2C, HES4, DRAXIN, HIRIP3, SPRY2, RPL9, RIPPLY3, RFC3, TTF2, CDC20, CTCF, RPL34, RPL37, CHRAC1, NMU, WNT4, SNRPE, HES5, FAM181B, TTC3, ALYREF, SPARC, DHCR24, RPS15A, RRM1, NHERF1, DTX4, TK1, ID1, RHEB, CRABP1, CLSPN, HELLS, IPO5, ADGRG1, RPL31, PTPRA, RTN3, HES6, JPT1, PTGES3, SMC2, PMEPA1, RPL28, MIS18BP1, MDFI, KIF2C, LSAMP, DIAPH3, MCM10, TMEM107, SAC3D1, RMI2, CHAF1A, NUDT1, CSRNP3, PCBP4, BARD1, TPM1, CKAP2L, HMGB3, PSAT1, HMGN2, MACROH2A1, BEX2, EBP, EMC9, LRR1, HAUS8, MFGE8, H4C5, XRCC5, SOST, KIF20A, PCM1, S100A6, RTL8C, NSD2, NECAB2, MGME1, SET, RPS9, H3C8, NKAIN4, SRRM1, SSR4, MAGED2, COPS3, GPAA1, RFX4, WSCD2, LSM3, BTF3, BANF1, MSX1, SAP30, CIT, IFT25, YBX3, HLTF, ANAPC11, RABL6, RPS27A, PARP14, BRD8, WNT3, ID4, RPL24, CD63, CENPH, TMSB10, ERH, RAN, HNRNPA2B1, DEK, SYNE2, GNAS, HNRNPAB, ATP1B1, KIF18B, UNC5B, CDKN1C, H3C7, RPL6, XPO1, KIF23, ABAT, ODF2, TMBIM6, CCNA2, INCENP, TMEM160, HMMR, PTPRM, HNRNPD, NACA, CENPE, NASP, BMP7, BTG1, EPHA7, RPS4X, NFYB, HLA-C, SOX2, SIVA1, ARL6IP6, BRIP1, HMGN5, UBA2, FSTL1, H2AC12, CD9, STMN1, TPX2, KNSTRN, PRKDC, YEATS4, CKAP5, FANCD2, VAMP5, TMEM106C, MNS1, HSPB1, THRAP3, FGF12, TUBG1, PKDCC, AURKA, KIF1B, CEP57, PRDX1, TPT1, NCAPG2, TUBB, SPDL1, PTPRZ1, RPS14, HSP90AB1, CDKN1B, BEX1, KIF4A, APP, ROBO1, CSE1L, CKB, KNL1, FDPS, OIP5, MLLT3, SCD, G2E3, BIRC5, POLA1, DNMT1, TNRC6C, LSM4, ESCO2, MAGOH, AKAP9, FADS1, GINS2, KIF22, CDKN3, BOC, ANP32E, CDCA4, SRSF2, PTBP1, TRIM24, CHEK1, NTN4, PSMC3IP, APEX1, H3C2, TUBA1C, ILF3, C9orf40, SEMA6A, PLAGL1, RPL12, PAICS, CTDSPL2, LIG1, BTG3, EZH2, RPL5, SELENOK, PARP1, SKA3, NLRP1, CETN3, DDX39A, FEZ1, CLGN, CDCA8, H2AX, PCOLCE, ENO1, ATP6V1G1, RBBP8, COL14A1, FBXO5, SOX4, LMNB1, DYNLT2B, CDC5L, ANLN, OLIG3, EFNB3, H1-3, TUBA1B, H2AZ1, FGFBP3, ISCA2, SNRPG, SMC1A, MT-ND5

Column: 42003_2022_4264_MOESM3_ESM.xlsx-Proliferating_Stroma-Unnamed_0
Caption: renal disease. To generate kidney organoids to model TGFβ responses, we adapted the protocol of**1**  Supplementary Data 1
Genes (514): SMC3, ID4, NRK, XRCC5, NUCKS1, TCF7L2, ISYNA1, PRELID1, EEF1B2, OAF, BEX1, PRDX4, LSAMP, LDHA, LRIG1, SAE1, DCN, TPM4, PRRX1, S100A6, CDCA4, SMC4, RNASEH2B, UQCC2, LMNB1, FAT1, SRSF7, HSPA8, KIFC1, CTHRC1, LSM3, CSE1L, MGME1, TIMELESS, CCDC88A, NSMCE4A, RPL18A, ANLN, SOX11, MARCKSL1, ACTC1, COMMD6, CENPV, H1-10, PSMC3, NCAPH2, DACH1, KIF22, ATAD5, SGCD, MCM3, PCOLCE, SRRM1, UBE2T, NICOL1, MSX1, NCAPG2, UACA, TACC3, RIF1, SMC2, USP1, DDT, KIF2C, INCENP, FZD3, ZFHX3, SMC1A, PCNA, EFNB3, RTKN2, H2AC20, HES4, XPO1, H1-4, HES6, CCNA2, TMPO, NASP, LY6H, TYMS, SYNE2, CDK4, H4C8, PTMA, TOP2A, NUCLEOLIN, VCAN, MIS18A, GTSE1, HTRA1, NCAPG, CPAP, CDH2, CIT, H1-2, MLLT11, NFIA, IFITM3, MOXD1, RPL10, CNTNAP2, CBX3, COL6A3, SF3B2, RPA3, NUDT1, DTYMK, BUB3, CKAP5, DDX39A, COL3A1, STK26, PBRM1, PTTG1, LIMA1, CRABP1, NCAPD2, HMGCS1, LIMCH1, DLGAP5, DCC, HADH, FANCI, MET, CMSS1, CDO1, IGFBP7, AURKA, PIMREG, GMNN, UBE2C, KIF4A, RFC4, TGFB2, DAZAP1, PLTP, FST, EZH2, EML4, AKAP9, SULF2, PRDX1, PTMS, BUB1, HNRNPA3, APCDD1, HEY1, FABP5, KIF18A, STC1, PTN, RPA1, LSM5, CSRNP3, CDH6, ILF3, SNRPA1, ITM2C, RAD23A, BIRC5, LBR, TPBG, KIF11, PHIP, LRIG3, GAS1, HSPD1, TRA2B, LUM, KIF15, SEMA3A, PRRX2, CDH15, GNAS, NENF, NT5DC2, TNNI1, TMSB4X, H2AX, NEFM, BST2, ENO1, UQCRH, NLRP1, SIVA1, MASTL, LIG1, NDC80, NSD2, ITM2B, RANBP1, SNRPE, VRK1, APOE, AKR1C2, C15orf61, FTL, SRSF10, RTN4, CCDC34, UBE2S, DNMT1, MTHFD1, CKAP2L, FGFBP3, PDGFA, PRKDC, NDUFA6, POLA1, BAZ1B, NCOR2, GAS2, WBP11, CENPM, CCNB1, FUS, HMGXB4, HMGA2, PDGFC, PAFAH1B3, UBE2I, PKM, YBX1, KPNA2, ID1, CDC6, TUBB2A, TTF2, FBXO5, ACOT7, EFNB2, MCM10, PAX3, IDH2, AHCY, TTK, CENPO, TUBA1A, ALCAM, RAD51AP1, PTGES3, COL1A1, LAPTM4A, CCNB2, CDCA8, BUB1B, KIF1B, MAP1B, C21orf58, ANXA2, ARL4C, E2F7, CLSPN, SLF2, SNRPB, CALM1, S100A11, RRM1, CDC25C, AP1S2, VAMP5, H2AC11, APLP2, CKS1B, RSPO3, RND2, GMPS, GPC3, CELF2, TTYH1, BEX4, ID3, PSAP, TMSB15A, TUBB4B, PAX7, SGO2, STIP1, CKAP2, NHERF1, AURKB, CTNNAL1, EIF4EBP1, TSPAN3, EXOSC9, TK1, HNRNPD, RPL22L1, MSX2, CENPX, ZIC2, HJURP, BLM, DIAPH3, PEG10, ATP1B1, RPL35, FERMT2, H2AC17, NUSAP1, PITX2, CHEK1, KCNE5, FBL, FOXM1, NOTCH3, H4C3, GNAI2, KDM5B, HSPE1, FOXP1, CKS2, FGFR4, KIF23, RNPS1, ATP6V1G1, CDCA2, CMC2, HNRNPR, SMS, KNL1, PHACTR3, GAP43, CLCN5, PFN1, KDELR1, ASPM, MCM7, H3C8, RPS5, PCSK1N, RPS18, THRAP3, TMEM131, CDT1, CXXC5, AKR1B1, SRSF2, PLK1, DMRT2, ESCO2, CEP78, POLD3, H2AZ2, SOX2, H2AZ1, TUBB2B, CIP2A, SPDL1, PPIH, NOP56, TTC3, CD24, TMEM237, IGFBP3, MAD2L1, CENPF, GAPDH, CNN2, TCF15, MEA1, POLQ, EIF4A2, COL4A2, CCDC160, ANAPC11, CKB, SCX, EIF1B, RFC1, KIF21A, H3C2, COTL1, NCAPH, BRIP1, CDK1, BRCA2, TUBA1B, SUPT16H, ADAMTS6, KIF20B, PBK, H3C7, FZD2, LTBP4, TUBB, HMGB3, SSRP1, ZWINT, PON2, LSM4, GOLGB1, CEP135, SIX1, MDFI, RFLNB, FARP1, EDN3, LYPD1, TPX2, UNCX, BEX2, XRCC6, NDN, HELLS, PAICS, H4C5, MND1, MSC, SNRNP25, SLC25A5, SKP2, CHTF18, HOXB7, CHAF1A, ANP32B, PAM, EMILIN1, DEPDC1, DYNC2I2, CCND1, H2BC9, PCNT, LMO4, H2AC12, RFC3, FEZ1, HMGN1, HMGA1, POU3F2, ACTG1, CENPW, KIF14, DEK, MAP1A, MCM4, COL1A2, SPC25, GOLIM4, SKA2, COL5A1, POP7, CENPE, SPATS2L, ALYREF, RFX4, H1-3, MELK, CENPU, CENPK, SAT1, TLE4, FAT3, HLA-A, ARHGAP28, SRRT, FANCD2, DBF4, NELL2, SPRY1, MYH10, RAN, HMGB1, PLEKHA5, PREX1, LOXL1, ID2, MIS18BP1, DUT, ECT2, NUF2, CDH11, TM7SF2, NOVA1, MKI67, WDHD1, IQGAP2, CENPN, KANK2, CDK5RAP2, CITED2, ATAD2, APP, NFIB, HMGB2, SNRPG, CCDC18, TPM2, GINS2, CENPH, BASP1, PA2G4, TWIST1, MYBL2, ANP32E, IPO9, SMCHD1, APLP1, SRP14, H1-5, ARHGAP11A, LIMS1, CDC20, SAC3D1, CBX5, ORC6, DST, CLU, ITGB3BP, PPP1R14B, RMI2, HNRNPAB, IGFBP5
